Paper: PMC7368990
Gene lists read by software from the paper's tables and supplementary files (Rummagene). Names were converted to human gene symbols, whatever the organism studied; row order is not kept.

Column: 40170_2020_216_MOESM28_ESM.xlsx-ribosmal_proteins-Unnamed_0
Caption: higher RPF reads without significant changes in their mRNA expression compared to control cells (**Supplementary File S8**)  Additional file 28:. Supplementary File S8. Results of both total RNA and RPF of the differential expression analysis for the genes encoding components of the translation machinery. Genes that are significantly regulated are shown in red
Genes (88): RPL18A, RPS7, RPL13A, RPL7L1, RPL39, RPL14, RPS29, RPS13, RPL23, RPSA, RPS3A, RPL5, RPS10, RPL37A, RPL7A, RPL28, RPLP2, RPL27, RPL22, RPL18, RPS6, RPS19, RPL35, RPL21, RPS18, RPS14, RPS17, RPS23, RPS16, RPLP1, RPS24, RPS12, RPS10-NUDT3, RPS11, RPL35A, RPLP0, RPS3, RPS19BP1, RPS4X, RPS20, RPL11, RPL4, RPS2, RPS25, RPS9, RPS28, RPS26, RPL26, RPS15A, RPS15, RPL10, RPL12, RPL37, RPL17, RPL13, RPL32, RPL23A, RPS27, RPL9, RPL3, RPL39L, RPL36, RPL36AL, RPL7, RPL30, RPL10A, RPS8, RPL41, RPL31, RPS5, RPL6, RPL36A-HNRNPH2, RPL24, RPS27A, RPL34, RPL10L, RPS27L, RPL36A, RPL22L1, RPL29, RPL38, RPL26L1, RPL17-C18orf32, RPL15, RPL27A, RPL19, RPL8, RPS21

Column: 40170_2020_216_MOESM28_ESM.xlsx-Translation_factors-Unnamed_0
Genes (72): EIF4E3, GSPT1, EIF4E, PTRH1, EIF3A, EIF3K, MTERF2, ETF1, EIF2B1, EIF2S1, EIF2S3, EIF1, EIF4A3, HEMK1, EEF1B2, EIF3CL, TRMT112, EEF1G, EEF1A1, EIF2AK1, EIF2AK4, EIF3D, EIF2B4, EIF4B, EIF4G2, EIF2D, MTERF4, EIF1B, EIF5B, EIF3L, GFM1, EIF3B, MTERF1, EIF4H, EIF3G, EEF1A2, TSFM, EEF1D, EIF2B3, EIF2AK2, EEF1E1, EIF5, EIF3M, EIF3E, MTERF3, EIF4A2, MTRF1, EIF4A1, EEFSEC, EEF2, EIF3J, GFM2, MRRF, EIF2S2, EIF4G1, TUFM, EIF2AK3, EIF2B2, EIF3H, EIF5A, PTRH2, EIF4E2, EIF5A2, EIF3I, EIF3C, EIF1AX, EIF3F, EIF2B5, EIF2A, EIF4G3, EIF6, MTRF1L

Column: 40170_2020_216_MOESM28_ESM.xlsx-aaRS-aaRS_not_part_of_the_aaRS_complex
Genes (37): KARS1, YARS2, TARS3, VARS2, LARS2, DARS1, FARS2, SARS2, FARSA, NARS2, WARS2, IARS2, AARS1, CARS2, LARS1, HARS2, TARS2, NARS1, FARSB, EARS2, HARS1, IARS1, TARS1, PARS2, MARS2, CARS1, AIMP2, VARS1, YARS1, DARS2, EPRS1, RARS1, EEF1E1, AARS2, WARS1, RARS2, AIMP1

Column: 40170_2020_216_MOESM21_ESM.xlsx-red_genes-Genes_with_high_transcription_and_low_translation
Caption: Additional file 21:. Supplementary File S1. Lists of genes with particular expression. Genes with high transcription and low translation comprise the group of red genes; genes with high transcription and high translation are designated blue; genes with high transcription and high but saturated translation are shown in green. In each list, genes that fulfill the condition in a particular sample are identified in gray. ND: not detected in the particular sample
Genes (25): PTCH2, TRIM56, TTC22, PAGR1, HOMER3, CCNB1IP1, IFT56, ZNF485, BAGE3, SLC25A23, ACTR5, ZNF114, BAGE4, BAGE5, INMT, TRIM7, BTBD6, USP19, PLCG2, IFRD1, METRN, PDLIM2, WSB2, GTF3A, MTMR12

Column: 40170_2020_216_MOESM21_ESM.xlsx-blue_genes-Genes_with_high_transcription_and_very_high_translation
Genes (57): H2BC15, H2AC19, TPM1, H2BC11, H3C13, H4C11, S100A11, ACTG1, RPL30, H4C12, ACTA2, MYL6, TPM4, PTMA, DSTN, MYL12B, H3-3B, H2BC13, GAPDH, H2AC20, H2BC18, LGALS1, ALDOA, H3C15, MYL12A, H4C14, PFN1, ACTG2, CFL1, UBC, H3-3A, KRT18, TFF1, TMSB10, KRT17, H2AC18, H2BC5, H3C14, CD9, H2BC17, ACTB, CAV1, KRT19, CSRP1, H2BC12, PPIA, HSPB1, H3C2, KRT8, H4C15, H2AC21, TAGLN, H4C5, ATP5F1E, UBB, YWHAZ, TMSB4X

Column: 40170_2020_216_MOESM21_ESM.xlsx-green_genes-Genes_with_high_transcription_and_translation
Genes (64): RPL10A, RPL11, RPS12, NPM1, H2AC18, RPS16, RPL9, RPL18A, RPS14, CSDE1, RPS27, RPS4X, H4C11, EEF1G, RPS11, RPL23, RPS7, TUBA1B, RPL7A, RPS6, ISG15, H2AC11, H2AC19, RPS19, RPL23A, RPS15A, RPL26, RPL37A, RPS21, EIF4B, RPL35, RPSA, RPS5, H2AC13, H4C12, RPS2, RPS13, RPL21, RPS10, RPS3A, EEF2, RPL12, RPL7, RPL6, H2AC14, RPL38, EEF1A1, RPL24, RPL29, RPLP2, RPS8, RPL35A, RPL41, RPL39, RPS3, RACK1, RPL30, SPTSSB, RPL4, RPL13A, RPLP1, RPS25, RPLP0, RPL8
